Paper: PMC10342235
Gene lists read by software from the paper's tables and supplementary files (Rummagene). Names were converted to human gene symbols, whatever the organism studied; row order is not kept.

Column: jcm-12-04522.pdf-4-Unnamed_0
Genes (5): IL10, IL1B, IL2, IL37, IL6
